Paper: PMC7612369
Source: Rummagene, which extracts columns of genes from supplementary tables. Genes are given as human symbols even where the study used another organism, and not in the table's order.

Column: EMS129569.nxml--Unnamed_0
Caption: before and after surgery identified IL-4 as being increased pre-surgery (adjusted p=0.002, Figure 1, **Table 5**)  Serum level changes associated with resolution of CTSDifferences in serum levels in patients with CTS before compared to after surgery. Inflammatory mediators are ranked in descending order based on adjusted p values. Significant dysregulation (p<0.05) is indicated with grey shading. Values are given in pg/ml apart from CRP which is provided in mg/lInflammatory mediatorIL-4FractalkineIL-9IL-12IL-6IL-1βGM-CSFIL-10CCL2TNF-αIL-2IL-17CRPVEGFCXCL5CCL5CXCL8TGF-βCXCL10IFN-γ
Genes (13): CCL2, CCL5, CRP, CXCL10, CXCL5, CXCL8, IL10, IL17A, IL2, IL4, IL6, IL9, VEGFA
